Paper: PMC10960703
Gene lists read by software from the paper's tables and supplementary files (Rummagene). Names were converted to human gene symbols, whatever the organism studied; row order is not kept.

Column: v319.xml-Table_2-Unnamed_0
Genes (6): B2M, EGF, HAVCR1, LCN2, SPP1, UMOD

Column: v319.xml-Table_4-Unnamed_0
Genes (8): CCL14, CCL2, CHI3L1, EPO, FGF23, IL15, IL6, VEGFA
